Source: Rummagene, which extracts columns of genes from supplementary tables. Genes are given as human symbols even where the study used another organism, and not in the table's order.

Genes (113): RIMBP2, ATP6V0C, UNC13D, BSN, GOPC, SIPA1L1, BLOC1S1, CYTH1, GOSR2, NLGN2, EPN1, EHD1, SH3GL1, DOC2B, SCAMP1, BLOC1S4, VTI1B, RIMS1, SYT1, SYTL5, ARFGEF2, ADGRL1, DENND5A, RILP, ITSN2, SNAP29, PIP5K1C, ARF6, PPFIA3, APBA1, CNTNAP1, SYNGR1, RAB3GAP1, RABAC1, PICALM, CLTC, SYNJ1, VAPA, RAB27A, MYRIP, HGS, CASK, TXLNA, SYTL4, STXBP5, LIN7A, RAB3A, BAIAP3, SV2A, PI4KA, DNM1, BLOC1S5, VAMP7, TRAPPC4, SNAP25, APBA2, RAPGEF4, AP2A1, UNC13B, SNPH, SNAPIN, YWHAQ, SYT9, CPLX2, EXOC6, GAP43, TMEM163, STXBP1, SEPTIN5, STX1A, ARFIP2, LAMP1, EPS15, NRXN1, SNX9, CADPS, SYT5, CYTH2, VAMP2, NSF, SLC17A7, PCLO, RAB3IL1, EXPH5, ERC1, GDI2, SNAP91, SYP, KIF1A, ADD2, STXBP6, BET1, CACNA1A, VPS33B, VPS18, ARF1, SCIN, RALA, RABGAP1, SRCIN1, BLOC1S6, PACSIN1, AP3D1, CALM2, DLG1, BIN1, SEC22B, DNAJC5, RPH3A, SYNPR, VAT1, AMPH, TRAPPC1
Column: gb-2008-9-2-r27.nxml--Gene
Caption: catalog of mammalian presynaptic proteins based on the detailed anatomy of the synaptic vesicle [**1**]  Presynaptic protein prototypesADD2AMPHAP2A1AP3D1APBA1APBA2ARF1ARF6ARFGEF2ARFIP2ATP6V0CBAIAP3BET1BIN1BLOC1S1BSNCACNA1ACADPSCALM2CASKCLTCCNOCNTNAP1CPLX2DLG1DNAJC5DNM1DOC2BEHD1EPN1EPS15ERC1EXOC6EXPH5FLJ20366SNAP29GAP43GDI2GMRPGOPCGOSR2HGSITSN2KIF1ALAMP1LIN7ALPHN1MSS4MUTEDMYRIPNET2NLGN2NRXN1NSFPACSIN1PCLOPICALMPIK4CAPIP5K1CPLDNPPFIA3PSCD1PSCD2RAB27ARAB3ARAB3GAPRAB3IL1RAB6IP1RABAC1RABGAP1RALARAPGEF4SEC22BRILPRIMBP2RIMS1RPH3ASALFSCAMP1SCINSEPT5SH3GL1SIPA1L1SLC17A7SNAP25SNAP91SNAPASNAPAPSNIPSNPHSNX9STX1ASTXBP1STXBP5STXBP6SV2ASYBL1SYNSYNGR1SYNJ1SYNPRSYPSYT1SYT5SYT9SYTL4SYTL5TMEM163TRAPPC1TRAPPC4TXLNAUNC13BUNC13DVAMP2VAPAVAT1VPS18VPS33BVTI1BYWHAQ

Genes (111): VPS18, SEC22B, RABGAP1, GOSR2, APBA2, STX1A, RPH3A, DNM1, SCIN, PI4KA, SYTL4, RILP, UNC13B, GDI2, PACSIN1, SYT5, KIF1A, SNAPIN, CYTH2, BSN, SYNGR1, ERC1, EXPH5, RALA, GOPC, LAMP1, CADPS, SV2A, SNAP25, SNPH, CACNA1A, BLOC1S4, RAB3A, SYT9, AMPH, ARF1, PCLO, SYNPR, ARFIP2, EPS15, RAB3IL1, SNX9, PICALM, DENND5A, RIMBP2, SH3GL1, SYP, SCAMP1, SLC17A7, SYTL5, STXBP5, CALM2, HGS, CYTH1, TMEM163, TRAPPC1, BIN1, BLOC1S5, RABAC1, NRXN1, VAMP2, SYT1, UNC13D, YWHAQ, SYNJ1, CASK, NSF, CNTNAP1, SRCIN1, ADGRL1, EHD1, CLTC, SYN1, BET1, PIP5K1C, AP3D1, SEPTIN5, VAMP7, RAB3GAP1, AP2A1, STXBP6, ATP6V0C, STXBP1, DOC2B, RAB27A, ARFGEF2, LIN7A, SIPA1L1, BLOC1S6, TRAPPC4, DLG1, RIMS1, EXOC6, ARF6, RAPGEF4, GAP43, ITSN2, SNAP29, VTI1B, BAIAP3, ADD2, DNAJC5, VPS33B, VAPA, TXLNA, SNAP91, MYRIP, CPLX2, BLOC1S2, APBA1, VAT1
Column: gb-2008-9-2-r27-S7.doc-0-Gene_Symbol
Caption: of interactions for six proteins, based on the STRING tool [110]. Additional data file **7**  Additional data file 7Provided is a detailed table of the PS120 gene set with the level of sequence identity and similarity (expressed as percentage between human and insects) and the protein valence according to the STRING tool  Click here for file

Genes (103): APBA2, UNC13B, APBA1, SNX9, SIPA1L1, SYTL5, BET1, RIMBP2, CYTH2, RPH3A, STXBP6, CADPS, BLOC1S5, SEC22B, STXBP5, DNM1, ARF6, CNTNAP1, CPLX2, MYRIP, ITSN2, YWHAQ, SYT5, CLTC, UNC13D, VAPA, RILP, SNPH, ARF1, ARFIP2, SYNJ1, VAMP7, SYN1, VAMP2, NLGN2, VPS33B, CALM2, SH3GL1, PCLO, BAIAP3, ERC1, SV2A, GOPC, DLG1, SCIN, CACNA1A, HGS, RALA, LIN7A, TXLNA, TMEM163, GAP43, EXPH5, SYTL4, EXOC6, SYNPR, RAB3IL1, STXBP1, SYP, VPS18, BLOC1S6, SCAMP1, SNAPIN, AMPH, GDI2, EPN1, PACSIN1, SRCIN1, DOC2B, RABGAP1, RAPGEF4, RABAC1, VAT1, BLOC1S4, NSF, SYT1, LAMP1, ARFGEF2, SNAP91, PPFIA3, AP2A1, BIN1, AP3D1, SLC17A7, SNAP25, STX1A, TRAPPC1, RIMS1, PICALM, DNAJC5, SYNGR1, RAB3A, ATP6V0C, EPS15, PIP5K1C, VTI1B, DENND5A, SEPTIN5, SYT9, SNAP29, BSN, RAB27A, ADD2
Column: gb-2008-9-2-r27-S2.doc-0-GENE_SYMBOL
Caption: lists the proteomes from multiple insect species and their evolutionary relatedness. Additional data file **2**  Additional data file 2Part a provides a detailed table of the PS120 gene set and associated related information on gene names, synonyms, major partner proteins, and conservation levels from human to insect homologs. Part b is a complementary table based on the UniProtKB database [104]  Click here for file

Paper: PMC2374702
